Paper: PMC5431305
Source: Rummagene, which extracts columns of genes from supplementary tables. Genes are given as human symbols even where the study used another organism, and not in the table's order.

Column: ol-13-05-3025.nxml--Mutated_gene
Caption: TP53, NRAS, IDH1, PDGFRA, HRAS, STK11, EGFR, PTEN, MLH1, PIK3CA, CDKN2A, KIT and SMARCB1 (**Table III**)  Cancer gene panel analysisIDH2TP53NRASIDH1PDGFRAHRASSTK11EGFRPTENMLH1PIK3CACDKN2AKITSMARCB1
Genes (14): CDKN2A, EGFR, HRAS, IDH1, IDH2, KIT, MLH1, NRAS, PDGFRA, PIK3CA, PTEN, SMARCB1, STK11, TP53
